Paper: PMC8637127
Gene lists read by software from the paper's tables and supplementary files (Rummagene). Names were converted to human gene symbols, whatever the organism studied; row order is not kept.

Column: Table1.DOCX-0-Gene_ID
Caption: Click here for additional data file
Genes (39): NLRP7, CASP3, NLRP3, GSDME, CASP6, NLRP2, PYCARD, CASP8, GZMA, CASP5, ZBP1, NLRC4, IL1B, TIRAP, AIM2, SCAF11, NLRP6, NOD2, IL18, CASP1, CASP9, GSDMB, GZMB, GPX4, NOD1, ELANE, GSDMC, APIP, PRKACA, NLRP1, GSDMD, PLCG1, TREM2, GSDMA, TNF, DHX9, CASP4, IL6, PJVK
